Gene lists read by software from the paper's tables and supplementary files (Rummagene). Names were converted to human gene symbols, whatever the organism studied; row order is not kept.

Genes (7): SLC2A1 SLC2A2 SLC2A3 SLC2A4 SLC2A5 SLC5A1 SLC5A2
Column: 978-90-481-9060-7_Chapter_5.nxml--Transporter
Caption: active transporters, i.e. SGLTs and the other is the facilitated transporters, i.e. GLUTs (Table **5.3**)  Different forms of glucose transporters that are involved in active or sodium-dependent (SGLTs) and passive or facilitated (GLUTs) mechanisms. Their locations in tissues and respective function are indicatedSGLT1SGLT2GLUT1GLUT2GLUT3GLUT4GLUT5

Paper: PMC7120160
